Paper: PMC4331258
Source: Rummagene, which extracts columns of genes from supplementary tables. Genes are given as human symbols even where the study used another organism, and not in the table's order.

Column: v1.xml-Table_I-Gene_Name
Genes (18): ADAMTS5, COL1A1, COL2A1, GJA1, IL17A, IL1B, IL6, MMP1, MMP13, MMP3, MMP9, NOS2, PTGS2, TIMP1, TIMP2, TIMP3, TNF, VCAN
